Gene lists read by software from the paper's tables and supplementary files (Rummagene). Names were converted to human gene symbols, whatever the organism studied; row order is not kept.

Genes (9): ADGRG6, APLN, C7, COL8A1, DOCK8, G0S2, HRK, IGFBP6, TMEM45B
Column: media-4.xlsx-Human_Endo-Endothelial_ctype_proportion_tests
Caption: cell types showed a trend toward significant loss (0.05 < FDR-adjusted p-value < 0.12; **Table S4**)

Genes (10): ADGRG6, APLN, C7, COL8A1, CX3CL1, DOCK8, G0S2, HRK, IGFBP6, TMEM45B
Column: media-3.xlsx-Endo-cluster_name
Caption: other studies, thereby uniformly annotating all datasets to the 82 cell types (Figure 1D; **Table S3**)

Genes (1714): ABCA1, ABCA7, ABCA9, ABCC1, ABCC3, ABCC4, ABCC5, ABHD2, ABHD3, ABHD5, ABLIM1, ABTB3, ACAP1, ACER3, ACOT11, ACP3, ACSL1, ACTB, ACTG1, ACTN4, ACY3, ADAM17, ADAM19, ADAMTS17, ADAR, ADARB1, ADD3, ADGRA3, ADGRE1, ADGRE2, ADGRE3, ADGRE5, ADGRG1, ADGRG6, ADK, AFF3, AFG2A, AGAP1, AGFG1, AGO2, AGPAT3, AGPAT4, AGTPBP1, AGTRAP, AHCYL2, AHI1, AHNAK, AHR, AIF1, AIG1, AKAP10, AKR1A1, AKR1B1, ALAS1, ALCAM, ALDH1A1, ALDOA, ALOX5AP, ALPK1, AMPD3, ANK2, ANKH, ANKRD10, ANKRD13D, ANKRD28, ANKUB1, ANO6, ANOS1, ANP32B, ANPEP, ANTXR2, ANXA1, ANXA2, ANXA5, ANXA6, AP1S2, AP2A1, AP2A2, AP2M1, APBA2, APBB2, APBB3, APLF, APLP2, APMAP, APOBEC3A, APOBR, APOC1, APOE, APOL3, APOL6, APP, APPL2, AQP9, ARAP1, ARAP2, ARF1, ARFIP1, ARHGAP10, ARHGAP12, ARHGAP18, ARHGAP30, ARHGAP31, ARHGAP32, ARHGAP5, ARHGAP6, ARHGDIA, ARHGEF1, ARHGEF10L, ARHGEF3, ARID5B, ARL6IP5, ARPC1B, ARPC3, ARPC5, ARRB1, ARSG, ASAH1, ASAP1, ASTN2, ATAD2, ATAD2B, ATAD5, ATF7IP2, ATG16L2, ATG3, ATG7, ATOX1, ATP10A, ATP11A, ATP13A3, ATP1B1, ATP1B3, ATP2B1, ATP2B4, ATP2C1, ATP5F1B, ATP5F1D, ATP5F1E, ATP5MC2, ATP5MC3, ATP5ME, ATP5MG, ATP5PF, ATP6AP1, ATP6AP2, ATP6V0A1, ATP6V0B, ATP6V1B2, ATP6V1C1, ATP6V1F, ATRN, AXL, AZIN2, B2M, B3GNT5, B4GALT1, B4GALT5, BAZ1A, BCAP31, BCAT1, BCL11A, BCL2, BCL2A1, BCL6, BCR, BEX4, BHLHE41, BICD1, BID, BIRC3, BLNK, BLVRA, BLVRB, BMAL1, BRCA1, BRCA2, BRI3, BSG, BST1, BST2, BTF3, BTG1, BTG2, BTN3A1, BTN3A2, C11orf21, C12orf75, C1QA, C1QB, C1QC, C1orf162, C3AR1, C5AR1, C9, C9orf72, CABLES1, CACNA1A, CACNA1D, CACNB4, CADM1, CALCOCO2, CALHM6, CALM1, CALM2, CALR, CAMK2D, CAMKK2, CANX, CAPG, CAPN2, CAPNS1, CARD11, CARD16, CARMIL1, CARS2, CASP1, CASP4, CAST, CAT, CBFA2T3, CBLB, CCDC141, CCDC149, CCDC170, CCDC18, CCDC200, CCDC47, CCDC69, CCDC88C, CCDC91, CCL3, CCL4, CCND1, CD14, CD163, CD163L1, CD164, CD1D, CD200R1, CD226, CD244, CD28, CD300E, CD300LF, CD36, CD37, CD44, CD47, CD48, CD52, CD55, CD58, CD59, CD63, CD68, CD81, CD83, CD84, CD9, CD93, CD99, CDA, CDC42BPA, CDC42EP3, CDK14, CDK6, CDKN1C, CDR2, CDV3, CDYL, CDYL2, CEBPA, CEBPB, CEBPD, CECR2, CEMIP2, CENPP, CEP128, CEP135, CEP170, CEP85L, CERS6, CERT1, CFD, CFL1, CFP, CH25H, CHCHD10, CHCHD2, CHD1, CHD3, CHD7, CHID1, CHST15, CHSY1, CHSY3, CLEC12A, CLEC4E, CLEC9A, CLIC4, CLIP4, CLMN, CLN8, CLTC, CLU, CMKLR1, CMPK2, CMTM3, CNN2, CNPY3, CNTLN, COLEC12, COP1, CORO1A, CORO1C, COTL1, COX4I1, COX5A, COX5B, COX6A1, COX6B1, COX7C, COX8A, CPEB4, CPED1, CPM, CPNE8, CPPED1, CPQ, CPT1A, CPVL, CR1, CREB5, CREG1, CRISPLD2, CRTC3, CRYBG1, CRYL1, CSGALNACT2, CST3, CSTA, CSTB, CTDSP1, CTDSPL, CTSB, CTSD, CTSH, CTSL, CTSS, CTSZ, CTTNBP2, CX3CR1, CXCL12, CXCL16, CYB5R4, CYBA, CYBB, CYFIP2, CYLD, CYP27A1, CYRIA, CYTH1, CYTH3, CYTIP, CYTL1, DAB2, DAPK1, DAPP1, DBI, DDX21, DDX24, DDX60, DDX60L, DECR1, DENND10, DENND11, DENND1A, DENND1B, DENND2B, DENND2D, DENND3, DENND4C, DENND5A, DGKD, DGKG, DGKH, DGLUCY, DHRS7, DHRS7B, DHRS9, DIAPH1, DICER1, DIP2A, DIP2C, DISP1, DLEU7, DLG2, DLGAP4, DMXL1, DMXL2, DNAAF9, DNAJA1, DNASE2, DNMBP, DNMT1, DOCK1, DOCK5, DOCK7, DOK2, DOK3, DOP1B, DPEP2, DPP7, DPYD, DRAM1, DRAM2, DRAP1, DSCAM, DSE, DSTN, DTNA, DUSP1, DUSP6, DYNC1I2, DYNLRB1, DYSF, EAF2, EBI3, ECE1, EDA, EDF1, EEF1A1, EEF1B2, EEF1D, EEF2, EEF2K, EEPD1, EFHD2, EFR3A, EHBP1L1, EHD1, EHD4, EID1, EIF1, EIF2AK2, EIF2B5, EIF3A, EIF3K, EIF4E3, EIF4G2, EIF5, ELF4, ELL2, ELOB, EMB, EMILIN2, EML1, EML4, EMP3, ENO1, ENOSF1, ENPP1, EPB41, EPB41L1, EPS15, EPS8, EPSTI1, ERGIC1, ERICH1, ERN1, ERP29, ESR1, ESYT2, ETS2, EXT1, EYA2, EZH2, EZR, F13A1, FAM107B, FAM110A, FAM117B, FAM13A, FAM149A, FAM177B, FAM20A, FAM20C, FAM91A1, FAR1, FARP1, FAU, FBXL5, FBXW7, FCER1G, FCGBP, FCGR1A, FCGR2A, FCGR2B, FCGR3A, FCGRT, FCHO2, FCN1, FERMT3, FGD3, FGD6, FGF13, FGFR1, FGGY, FGL2, FGR, FILIP1L, FKBP15, FKBP2, FKBP5, FLNA, FLOT1, FLT1, FLVCR2, FMN1, FMNL1, FMNL3, FNBP1, FNDC3B, FNIP2, FOLR2, FOS, FOSL2, FOXN2, FOXO1, FOXO3, FOXP1, FOXP2, FPR1, FPR3, FRMD3, FRMD4B, FRY, FSCN1, FTH1, FTL, FXYD5, FYN, GAB1, GABARAPL2, GABBR1, GAK, GALNT1, GALNT10, GALNT2, GALNT7, GAPDH, GAREM1, GARNL3, GAS2L3, GAS6, GAS7, GBP1, GBP2, GCH1, GCNT1, GCNT2, GFOD1, GGA1, GIMAP1, GIMAP4, GIMAP7, GIMAP8, GLDN, GLIPR2, GLT1D1, GLUL, GM2A, GMFG, GNAS, GNB4, GNG12, GNG2, GNS, GOLIM4, GPATCH2L, GPD2, GPNMB, GPR155, GPR183, GPR34, GPR84, GPRIN3, GPX1, GPX4, GRAMD4, GRK2, GRK3, GRK5, GRK6, GRN, GSAP, GSDME, GSTK1, GSTP1, GUCY1A1, GUK1, GYPC, H1-10, H3-3B, HBA2, HBB, HCK, HCST, HDAC8, HEG1, HELLS, HERC5, HERC6, HERPUD1, HGF, HINT1, HIP1, HIPK2, HIPK3, HIVEP1, HIVEP2, HIVEP3, HK2, HK3, HLA-A, HLA-C, HLA-DMA, HLA-DQA1, HLA-DQB1, HLA-DRA, HLA-DRB1, HLA-DRB5, HLA-E, HM13, HMGB1, HMGB2, HMOX1, HNMT, HNRNPK, HPCAL1, HRH1, HRH2, HS2ST1, HSD17B14, HSH2D, HSP90AA1, HSP90AB1, HSP90B1, HSPA5, HSPA8, HSPB1, HTRA1, ICAM1, ICAM2, ICAM3, IER2, IER5L, IFI30, IFI44, IFI44L, IFI6, IFIT1, IFIT2, IFIT3, IFITM10, IFITM2, IFITM3, IFNAR1, IFNAR2, IFNLR1, IGF1, IGF1R, IGF2BP2, IGF2R, IGSF21, IGSF6, IKBKE, IL10RA, IL10RB, IL12RB2, IL15, IL1A, IL1B, IL1RAP, IL27RA, IL4I1, IL6ST, ILRUN, IMMP2L, IMPDH1, INIP, INPP5A, INSR, IPMK, IQGAP1, IQGAP2, IQSEC1, IRAG2, IRAK2, IRAK3, IRF1, IRF7, ISCU, ISG15, ITGA4, ITGA9, ITGAL, ITGAV, ITGAX, ITGB1, ITGB2, ITM2C, ITPR1, ITSN1, JAML, JARID2, JAZF1, JUN, JUNB, JUND, KBTBD12, KCNAB1, KCNAB2, KCNE1, KCNIP1, KCNJ2, KCNJ5, KCNK13, KCNMA1, KCNQ1, KCTD12, KCTD20, KCTD7, KDM1B, KHDRBS2, KHDRBS3, KIAA0513, KIAA1958, KIF13A, KIF1B, KIF20B, KIF22, KIF26B, KLF12, KLF13, KLF2, KLF6, KLF7, KLHL13, KLHL2, KLHL24, KLHL5, KMO, KNTC1, KSR1, KYNU, L3MBTL3, L3MBTL4, LACTB, LAMP1, LAMP2, LAP3, LAPTM4A, LAPTM5, LAT2, LATS2, LCORL, LCP1, LCP2, LDHA, LDHB, LDLRAD3, LFNG, LGALS1, LGALS2, LGALS3, LGALS9, LGMN, LHFPL2, LILRA1, LILRA5, LILRB2, LILRB3, LILRB5, LIMD1, LIMD2, LIMK2, LIMS1, LINC02798, LIPA, LIPC, LIPN, LITAF, LPAR1, LPGAT1, LPL, LRCH1, LRIG1, LRRC25, LRRC39, LRRFIP1, LRRFIP2, LRRK2, LST1, LTA4H, LY6E, LY96, LYPLAL1, LYST, LYVE1, LYZ, M6PR, MACROH2A1, MAF, MAFB, MAMDC2, MAN1A1, MANBA, MAP2K3, MAP3K1, MAP3K2, MAP3K20, MAP3K3, MAP4, MAP4K3, MAPK1, MAPK14, MAPKAPK3, MARCHF3, MARCKS, MARCO, MB21D2, MBD2, MBD5, MBOAT1, MBOAT7, MBP, MCC, MCF2L, MCF2L2, MCL1, MCM5, MCM6, MCOLN1, MCTP1, MCTP2, MCU, MCUB, MDFIC, ME1, MED12L, MEFV, MEGF9, MESD, METRNL, MFHAS1, MFSD1, MGAT1, MGAT5, MGLL, MGST3, MICAL2, MICOS13, MICU1, MIDN, MINK1, MITF, MKNK1, MLLT3, MMS22L, MNDA, MOB3A, MOB3B, MORC1, MORF4L1, MPEG1, MPP7, MPPED2, MPZL1, MRC2, MS4A4A, MS4A4E, MS4A6A, MS4A7, MSI2, MSN, MSR1, MT2A, MTHFD1L, MTM1, MTMR14, MTPN, MTSS1, MVB12B, MVP, MX1, MX2, MXD1, MXI1, MYD88, MYH9, MYL12B, MYL6, MYO10, MYO1D, MYO1E, MYO1G, MYO5A, MYO9A, NAA38, NAAA, NAALADL2, NACA, NACC2, NADK, NAGK, NAMPT, NAP1L1, NARS1, NASP, NAV3, NBEA, NBEAL2, NBPF1, NCEH1, NCF2, NCK1, NCK2, NCKAP5, NCOA7, NDE1, NDUFA1, NDUFB1, NDUFB2, NDUFB7, NDUFB9, NEDD4L, NEDD9, NEK6, NFAM1, NFE2L2, NFIA, NFKB1, NFKB2, NFKBIA, NFKBID, NFKBIZ, NFX1, NHSL1, NHSL2, NIBAN1, NIBAN2, NIN, NINJ1, NLK, NLN, NLRC4, NLRC5, NLRP1, NLRP12, NOD2, NOP53, NOTCH2, NPAS3, NPC2, NPL, NPM1, NR3C2, NRIP1, NRP1, NRP2, NT5C2, NUBPL, NUCLEOLIN, NUDC, NUP210, NUPR1, NUSAP1, NXN, OAS1, OAS2, OAS3, OAZ1, OGDH, OGFRL1, OLFML3, OLR1, OPHN1, OPRM1, OSBPL3, OSBPL5, OSBPL6, OSBPL8, OSCAR, OST4, OTULINL, P2RX1, P2RX4, P2RY13, P2RY14, P2RY8, P3H2, PADI2, PADI4, PAG1, PAK2, PALD1, PAM, PAPSS2, PAQR8, PARD3, PARK7, PARP14, PARP8, PARP9, PARVB, PARVG, PBX3, PCBP1, PCED1B, PCLO, PCM1, PCMT1, PCNX1, PCNX2, PDCD4, PDE3B, PDE4B, PDE4DIP, PDE7B, PDE8A, PDGFA, PDGFB, PDGFC, PDIA3, PDIA6, PDK4, PDLIM5, PDPN, PEA15, PEAK1, PEBP1, PELI2, PFDN5, PFKFB4, PFKP, PFN1, PGBD5, PGM5, PHACTR2, PHF20, PHF20L1, PHF21A, PHLPP1, PID1, PIGX, PIK3CB, PILRA, PIP4K2A, PIP5K1B, PITPNC1, PKM, PKP4, PLA2G4A, PLA2G7, PLAAT3, PLAC8, PLAT, PLAUR, PLBD1, PLCB1, PLCG2, PLCL2, PLD1, PLD3, PLD4, PLEC, PLEK, PLEKHA1, PLEKHA2, PLEKHG5, PLEKHM1, PLPP1, PLSCR1, PLTP, PLXNB2, PLXNC1, PLXND1, PMEPA1, PMP22, PNRC1, POLA1, POMP, POU2F2, PPARG, PPARGC1B, PPCDC, PPFIBP2, PPIA, PPIB, PPM1F, PPM1H, PPM1L, PPP1R16B, PPP1R21, PPP2R5A, PPT1, PRDM11, PRDX1, PRELID1, PRKACB, PRKCA, PRKCB, PRKCE, PRKCH, PRMT2IP, PRR5, PRR5L, PSAP, PSD3, PSEN1, PSMA4, PSMA7, PSMB1, PSMB6, PSMB8, PSME1, PSME2, PSTPIP1, PSTPIP2, PTCHD4, PTCRA, PTGDS, PTGIR, PTK2B, PTMA, PTP4A2, PTPN1, PTPN12, PTPN14, PTPN22, PTPN6, PTPRG, PTPRM, PTTG1IP, PXK, PXN, PYCARD, PYGL, QTMAN, RAB11A, RAB11FIP1, RAB20, RAB27A, RAB37, RAB39A, RAB3D, RAB8B, RABAC1, RAC1, RAC2, RACK1, RALGAPA2, RAMP1, RAN, RAP1B, RAP1GAP2, RAP2B, RARA, RASA2, RASAL2, RASGEF1B, RASGEF1C, RASGRP2, RASGRP3, RASSF2, RASSF3, RASSF5, RASSF8, RBFOX2, RBM19, RBM47, RBMS1, RBPJ, RBX1, RCN3, RCOR1, REL, RELB, RELT, RENBP, RESF1, REV3L, RFC3, RFTN1, RFX3, RGCC, RGL1, RGS12, RGS19, RGS2, RHEB, RHOA, RHOBTB1, RHOBTB3, RHOG, RHOQ, RIGI, RILPL2, RIMKLB, RIPOR2, RNASE1, RNASET2, RNF13, RNF135, RNF144B, RNF149, RNF150, RNF19A, RNF220, RNF24, RNH1, RORA, RP2, RPH3AL, RPL10, RPL10A, RPL11, RPL12, RPL13, RPL13A, RPL14, RPL15, RPL18, RPL18A, RPL19, RPL21, RPL22, RPL23, RPL23A, RPL24, RPL26, RPL27, RPL27A, RPL28, RPL29, RPL3, RPL30, RPL31, RPL32, RPL34, RPL35, RPL35A, RPL36, RPL36AL, RPL37, RPL37A, RPL38, RPL4, RPL5, RPL6, RPL7, RPL7A, RPL8, RPL9, RPLP0, RPLP1, RPLP2, RPS11, RPS12, RPS13, RPS14, RPS15, RPS15A, RPS16, RPS19, RPS2, RPS20, RPS21, RPS23, RPS24, RPS25, RPS26, RPS27, RPS27A, RPS28, RPS29, RPS3, RPS3A, RPS4X, RPS5, RPS6, RPS6KA2, RPS7, RPS8, RPS9, RPSA, RRAGD, RSAD2, RTN1, RTN3, RTTN, RUBCNL, RUFY3, RUNX2, RXRA, RYBP, RYR1, S100A10, S100A11, S100A4, S100A6, S100A8, S100A9, S100Z, S1PR4, SAMD12, SAMD4A, SAMD9L, SAMHD1, SAP18, SARAF, SASH1, SBNO2, SCAMP2, SCARB1, SCARB2, SCIMP, SCIN, SCLT1, SCN9A, SDCBP, SDK1, SEC31B, SEC62, SECTM1, SEL1L3, SELENOP, SELENOW, SELL, SELPLG, SEMA4A, SEMA4B, SEMA4D, SEPTIN11, SEPTIN7, SEPTIN9, SERBP1, SERF2, SERINC5, SERP1, SERPINA1, SERPINB9, SESN1, SESN3, SESTD1, SET, SETBP1, SGK1, SGMS1, SGMS2, SGPP1, SH2D3C, SH3BGRL, SH3BGRL3, SH3BP2, SH3BP5, SH3PXD2A, SH3RF1, SHKBP1, SIDT2, SIGLEC1, SIGLEC9, SIK3, SIPA1L1, SIPA1L2, SIPA1L3, SIRPB1, SIRPB2, SKI, SKIL, SKP1, SKP2, SLC11A1, SLC11A2, SLC12A6, SLC15A2, SLC15A3, SLC16A6, SLC16A7, SLC18B1, SLC20A1, SLC22A15, SLC24A4, SLC25A13, SLC25A25, SLC25A3, SLC25A40, SLC25A6, SLC27A1, SLC2A5, SLC2A6, SLC2A9, SLC31A2, SLC36A1, SLC36A4, SLC37A2, SLC38A6, SLC3A2, SLC40A1, SLC43A2, SLC45A4, SLC46A2, SLC47A1, SLC49A4, SLC4A7, SLC6A6, SLCO3A1, SLFN5, SMAD3, SMARCD3, SMC4, SMCHD1, SMG7, SMS, SMURF1, SNAPC3, SNED1, SNTB1, SNTB2, SNX10, SNX24, SNX30, SNX6, SNX8, SNX9, SOAT1, SOD1, SORBS3, SP110, SP140, SPAG9, SPART, SPATA7, SPATS2L, SPCS1, SPECC1, SPG11, SPI1, SPIRE1, SPN, SPNS2, SPOPL, SPP1, SPPL2A, SPTBN1, SQSTM1, SRD5A1, SREBF2, SRGAP1, SRGAP3, SRGN, SRP14, SRPK2, SSBP2, SSBP3, SSH1, SSR4, ST13, ST3GAL1, ST6GALNAC3, ST8SIA4, STAB1, STAMBPL1, STARD13, STARD9, STAT1, STAT2, STAT6, STIM1, STK10, STK17B, STK38, STK39, STK40, STON2, STRBP, STX11, STX12, STX3, STXBP2, SULF2, SULT1A1, SULT1B1, SULT1C2, SUN2, SUSD1, SUSD3, SUSD6, SVIL, SWAP70, SYNDIG1, SYNE1, SYNE3, SYT6, SYTL1, TACC3, TAGLN2, TALDO1, TANC1, TANC2, TANGO2, TANK, TBC1D1, TBC1D10C, TBC1D14, TBC1D2, TBC1D4, TBC1D8, TBL1X, TBL1XR1, TCEAL4, TCF7L2, TCIRG1, TDRD10, TEC, TECPR1, TENM4, TENT5A, TES, TEX2, TFEC, TGFBI, TGFBR1, TGOLN2, THEMIS2, THRB, TIAM1, TICAM1, TIGD4, TIMP1, TIMP2, TJP2, TKT, TLE4, TLE5, TLN1, TLN2, TLR5, TMA7, TMBIM6, TMCC1, TMCC3, TMED9, TMEM117, TMEM119, TMEM131L, TMEM144, TMEM154, TMEM156, TMEM164, TMEM170B, TMEM255A, TMEM51, TMEM71, TMIGD3, TMPO, TMSB10, TMSB4X, TMT1A, TMTC1, TMTC2, TNFAIP2, TNFAIP3, TNFAIP8, TNFRSF11A, TNFRSF14, TNFRSF1B, TNFRSF8, TNFSF10, TNFSF13B, TNPO1, TNS1, TNS3, TOMM20, TOMM7, TOR3A, TPCN1, TPI1, TPM3, TPM4, TPP1, TPR, TPRG1, TPT1, TRAF3, TRAF3IP3, TREM2, TRERF1, TRIM14, TRIM22, TRIM25, TRIM5, TRIO, TRPM7, TRPS1, TSC22D1, TSC22D2, TSC22D3, TSHZ3, TSPAN32, TSPAN4, TSPO, TTC28, TTC3, TTC39C, TTC7A, TTC7B, TTL, TTN, TTYH3, TUBA1A, TUBA1B, TUT7, TWSG1, TXNIP, TXNRD1, TYK2, TYMP, TYROBP, UACA, UBA52, UBB, UBC, UBE2D1, UBE2J1, UBE2R2, UBR2, UBXN1, UBXN11, UGCG, UNC13D, UQCR10, UQCRB, USP15, USP18, USP25, USP3, USP32, USP36, USP53, USP6NL, UST, UTRN, VAMP8, VASP, VAV2, VAV3, VCAN, VCL, VDR, VEGFB, VIM, VMP1, VNN2, VOPP1, VPS28, VPS8, VSIG4, VSIR, VSTM1, WARS1, WDFY4, WDPCP, WDR36, WIPF3, WLS, WWC2, WWP1, XAF1, XPR1, XRCC4, XYLT1, YBX1, YWHAB, YWHAE, YWHAH, YWHAZ, ZBTB16, ZBTB46, ZBTB7A, ZC3H12C, ZC3HAV1, ZCCHC7, ZDHHC20, ZDHHC21, ZDHHC7, ZEB1, ZFAND5, ZFP36, ZFP36L2, ZFYVE16, ZMIZ1, ZNF124, ZNF217, ZNF438, ZNF516, ZNF532, ZNF618, ZNF652, ZNF704, ZNF804A, ZYX
Column: media-3.xlsx-Micro-GPNMB-LPL_and_CX3CR1_cell_types_are_parsed_into_3_and_5_microglia_states_respectively
Caption: other studies, thereby uniformly annotating all datasets to the 82 cell types (Figure 1D; **Table S3**)

Genes (1715): ABCA1, ABCA7, ABCA9, ABCC1, ABCC3, ABCC4, ABCC5, ABHD2, ABHD3, ABHD5, ABLIM1, ABTB3, ACAP1, ACER3, ACOT11, ACP3, ACSL1, ACTB, ACTG1, ACTN4, ACY3, ADAM17, ADAM19, ADAMTS17, ADAR, ADARB1, ADD3, ADGRA3, ADGRE1, ADGRE2, ADGRE3, ADGRE5, ADGRG1, ADGRG6, ADK, AFF3, AFG2A, AGAP1, AGFG1, AGO2, AGPAT3, AGPAT4, AGTPBP1, AGTRAP, AHCYL2, AHI1, AHNAK, AHR, AIF1, AIG1, AKAP10, AKR1A1, AKR1B1, ALAS1, ALCAM, ALDH1A1, ALDOA, ALOX5AP, ALPK1, AMPD3, ANK2, ANKH, ANKRD10, ANKRD13D, ANKRD28, ANKUB1, ANO6, ANOS1, ANP32B, ANPEP, ANTXR2, ANXA1, ANXA2, ANXA5, ANXA6, AP1S2, AP2A1, AP2A2, AP2M1, APBA2, APBB2, APBB3, APLF, APLP2, APMAP, APOBEC3A, APOBR, APOC1, APOE, APOL3, APOL6, APP, APPL2, AQP9, ARAP1, ARAP2, ARF1, ARFIP1, ARHGAP10, ARHGAP12, ARHGAP18, ARHGAP30, ARHGAP31, ARHGAP32, ARHGAP5, ARHGAP6, ARHGDIA, ARHGEF1, ARHGEF10L, ARHGEF3, ARID5B, ARL6IP5, ARPC1B, ARPC3, ARPC5, ARRB1, ARSG, ASAH1, ASAP1, ASTN2, ATAD2, ATAD2B, ATAD5, ATF7IP2, ATG16L2, ATG3, ATG7, ATOX1, ATP10A, ATP11A, ATP13A3, ATP1B1, ATP1B3, ATP2B1, ATP2B4, ATP2C1, ATP5F1B, ATP5F1D, ATP5F1E, ATP5MC2, ATP5MC3, ATP5ME, ATP5MG, ATP5PF, ATP6AP1, ATP6AP2, ATP6V0A1, ATP6V0B, ATP6V1B2, ATP6V1C1, ATP6V1F, ATRN, AXL, AZIN2, B2M, B3GNT5, B4GALT1, B4GALT5, BAZ1A, BCAP31, BCAT1, BCL11A, BCL2, BCL2A1, BCL6, BCR, BEX4, BHLHE41, BICD1, BID, BIRC3, BLNK, BLVRA, BLVRB, BMAL1, BRCA1, BRCA2, BRI3, BSG, BST1, BST2, BTF3, BTG1, BTG2, BTN3A1, BTN3A2, C1QA, C1QB, C1QC, C3AR1, C5AR1, C9, CABLES1, CACNA1A, CACNA1D, CACNB4, CADM1, CALCOCO2, CALHM6, CALM1, CALM2, CALR, CAMK2D, CAMKK2, CANX, CAPG, CAPN2, CAPNS1, CARD11, CARD16, CARMIL1, CARS2, CASP1, CASP4, CAST, CAT, CBFA2T3, CBLB, CCDC141, CCDC149, CCDC170, CCDC18, CCDC200, CCDC47, CCDC69, CCDC88C, CCDC91, CCL3, CCL4, CCND1, CD14, CD163, CD163L1, CD164, CD1D, CD200R1, CD226, CD244, CD28, CD300E, CD300LF, CD36, CD37, CD44, CD47, CD48, CD52, CD55, CD58, CD59, CD63, CD68, CD81, CD83, CD84, CD9, CD93, CD99, CDA, CDC42BPA, CDC42EP3, CDK14, CDK6, CDKN1C, CDR2, CDV3, CDYL, CDYL2, CEBPA, CEBPB, CEBPD, CECR2, CEMIP2, CENPP, CEP128, CEP135, CEP170, CEP85L, CERS6, CERT1, CFD, CFL1, CFP, CH25H, CHCHD10, CHCHD2, CHD1, CHD3, CHD7, CHID1, CHN2, CHST15, CHSY1, CHSY3, CLEC12A, CLEC4E, CLEC9A, CLIC1, CLIC4, CLIP4, CLMN, CLN8, CLTC, CLU, CMKLR1, CMPK2, CMTM3, CNN2, CNPY3, CNTLN, COLEC12, COP1, CORO1A, CORO1C, COTL1, COX4I1, COX5A, COX5B, COX6A1, COX6B1, COX7C, COX8A, CPEB4, CPED1, CPM, CPNE8, CPPED1, CPQ, CPT1A, CPVL, CR1, CREB5, CREG1, CRISPLD2, CRTC3, CRYL1, CSGALNACT2, CST3, CSTA, CSTB, CTDSP1, CTDSPL, CTSB, CTSD, CTSH, CTSL, CTSS, CTSZ, CTTNBP2, CX3CR1, CXCL12, CXCL16, CYB5R4, CYBA, CYBB, CYFIP2, CYLD, CYP27A1, CYRIA, CYTH1, CYTH3, CYTIP, CYTL1, DAB2, DAPK1, DAPP1, DBI, DDX21, DDX24, DDX60, DDX60L, DECR1, DENND10, DENND11, DENND1A, DENND1B, DENND2B, DENND2D, DENND3, DENND4C, DENND5A, DGKD, DGKG, DGKH, DHRS7, DHRS7B, DHRS9, DIAPH1, DICER1, DIP2A, DIP2C, DISP1, DLEU7, DLG2, DLGAP4, DMXL1, DMXL2, DNAJA1, DNASE2, DNMBP, DNMT1, DOCK1, DOCK5, DOCK7, DOK2, DOK3, DOP1B, DPEP2, DPP7, DPYD, DRAM1, DRAM2, DRAP1, DSCAM, DSE, DSTN, DTNA, DUSP1, DUSP6, DYNC1I2, DYNLRB1, DYSF, EAF2, EBI3, ECE1, EDA, EDF1, EEF1A1, EEF1B2, EEF1D, EEF2, EEF2K, EEPD1, EFHD2, EFR3A, EHBP1L1, EHD1, EHD4, EID1, EIF1, EIF2AK2, EIF2B5, EIF3A, EIF3K, EIF4E3, EIF4G2, EIF5, ELF4, ELL2, ELOB, EMB, EMILIN2, EML1, EML4, EMP3, ENO1, ENOSF1, ENPP1, EPB41, EPB41L1, EPS15, EPS8, EPSTI1, ERGIC1, ERICH1, ERN1, ERP29, ESR1, ESYT2, ETS2, EXT1, EYA2, EZH2, EZR, F13A1, FAM107B, FAM110A, FAM117B, FAM13A, FAM149A, FAM177B, FAM20A, FAM20C, FAM91A1, FAR1, FARP1, FAU, FBXL5, FBXW7, FCER1G, FCGBP, FCGR1A, FCGR2A, FCGR2B, FCGR3A, FCGRT, FCHO2, FCN1, FERMT3, FGD3, FGD6, FGF13, FGFR1, FGGY, FGL2, FGR, FILIP1L, FKBP15, FKBP2, FKBP5, FLNA, FLOT1, FLT1, FLVCR2, FMN1, FMNL1, FMNL3, FNBP1, FNDC3B, FNIP2, FOLR2, FOS, FOSL2, FOXN2, FOXO1, FOXO3, FOXP1, FOXP2, FPR1, FPR3, FRMD3, FRMD4B, FRY, FSCN1, FTH1, FTL, FXYD5, FYN, GAB1, GABARAPL2, GABBR1, GAK, GALNT1, GALNT10, GALNT2, GALNT7, GAPDH, GAREM1, GARNL3, GAS2L3, GAS6, GAS7, GBP1, GBP2, GCH1, GCNT1, GCNT2, GFOD1, GGA1, GIMAP1, GIMAP4, GIMAP7, GIMAP8, GLDN, GLIPR2, GLT1D1, GLUL, GM2A, GMFG, GNAS, GNB4, GNG12, GNG2, GNS, GOLIM4, GPATCH2L, GPD2, GPNMB, GPR155, GPR183, GPR34, GPR84, GPRIN3, GPX1, GPX4, GRAMD4, GRK2, GRK3, GRK5, GRK6, GRN, GSAP, GSDME, GSTK1, GSTP1, GUCY1A1, GUK1, GYPC, H1-10, H3-3B, HBA2, HBB, HCK, HCST, HDAC8, HEG1, HELLS, HERC5, HERC6, HERPUD1, HGF, HINT1, HIP1, HIPK2, HIPK3, HIVEP1, HIVEP2, HIVEP3, HK2, HK3, HLA-A, HLA-B, HLA-C, HLA-DMA, HLA-DMB, HLA-DPA1, HLA-DPB1, HLA-DQA1, HLA-DQB1, HLA-DRA, HLA-DRB1, HLA-DRB5, HLA-E, HLA-F, HM13, HMGB1, HMGB2, HMOX1, HNMT, HNRNPK, HPCAL1, HRH1, HRH2, HS2ST1, HSD17B14, HSH2D, HSP90AA1, HSP90AB1, HSP90B1, HSPA5, HSPA8, HSPB1, HTRA1, ICAM1, ICAM2, ICAM3, IER2, IER5L, IFI30, IFI44, IFI44L, IFI6, IFIT1, IFIT2, IFIT3, IFITM10, IFITM2, IFITM3, IFNAR1, IFNAR2, IFNLR1, IGF1, IGF1R, IGF2BP2, IGF2R, IGSF21, IGSF6, IKBKE, IL10RA, IL10RB, IL12RB2, IL15, IL1A, IL1B, IL1RAP, IL27RA, IL4I1, IL6ST, IMMP2L, IMPDH1, INIP, INPP5A, INSR, IPMK, IQGAP1, IQGAP2, IQSEC1, IRAG2, IRAK2, IRAK3, IRF1, IRF7, ISCU, ISG15, ITGA4, ITGA9, ITGAL, ITGAV, ITGAX, ITGB1, ITGB2, ITM2C, ITPR1, ITSN1, JAML, JARID2, JAZF1, JUN, JUNB, JUND, KBTBD12, KCNAB1, KCNAB2, KCNE1, KCNIP1, KCNJ2, KCNJ5, KCNK13, KCNMA1, KCNQ1, KCTD12, KCTD20, KCTD7, KDM1B, KHDRBS2, KHDRBS3, KIAA0513, KIAA1958, KIF13A, KIF1B, KIF20B, KIF22, KIF26B, KLF12, KLF13, KLF2, KLF6, KLF7, KLHL13, KLHL2, KLHL24, KLHL5, KMO, KNTC1, KSR1, KYNU, L3MBTL3, L3MBTL4, LACTB, LAMP1, LAMP2, LAP3, LAPTM4A, LAPTM5, LAT2, LATS2, LCORL, LCP1, LCP2, LDHA, LDHB, LDLRAD3, LFNG, LGALS1, LGALS2, LGALS3, LGALS9, LGMN, LHFPL2, LILRA1, LILRA5, LILRB2, LILRB3, LILRB5, LIMD1, LIMD2, LIMK2, LIMS1, LIPA, LIPC, LIPN, LITAF, LPAR1, LPGAT1, LPL, LRCH1, LRIG1, LRRC25, LRRC39, LRRFIP1, LRRFIP2, LRRK2, LST1, LTA4H, LTB, LY6E, LY96, LYPLAL1, LYST, LYVE1, LYZ, M6PR, MACROH2A1, MAF, MAFB, MAMDC2, MAN1A1, MANBA, MAP2K3, MAP3K1, MAP3K2, MAP3K3, MAP4, MAP4K3, MAPK1, MAPK14, MAPKAPK3, MARCHF3, MARCKS, MARCO, MB21D2, MBD2, MBD5, MBOAT1, MBOAT7, MBP, MCC, MCF2L, MCF2L2, MCL1, MCM5, MCM6, MCOLN1, MCTP1, MCTP2, MCU, MCUB, MDFIC, ME1, MED12L, MEFV, MEGF9, MESD, METRNL, MFHAS1, MFSD1, MGAT1, MGAT5, MGLL, MGST3, MICAL2, MICU1, MIDN, MINK1, MITF, MKNK1, MLLT3, MMS22L, MNDA, MOB3A, MOB3B, MORC1, MORF4L1, MPEG1, MPP7, MPPED2, MPZL1, MRC2, MS4A4A, MS4A4E, MS4A6A, MS4A7, MSI2, MSN, MSR1, MT2A, MTHFD1L, MTM1, MTMR14, MTPN, MTSS1, MVB12B, MVP, MX1, MX2, MXD1, MXI1, MYD88, MYH9, MYL12B, MYL6, MYO10, MYO1D, MYO1E, MYO1G, MYO5A, MYO9A, NAA38, NAAA, NAALADL2, NACA, NACC2, NADK, NAGK, NAMPT, NAP1L1, NARS1, NASP, NAV3, NBEA, NBEAL2, NBPF1, NCEH1, NCF2, NCK1, NCK2, NCKAP5, NCOA7, NDE1, NDUFA1, NDUFB1, NDUFB2, NDUFB7, NDUFB9, NEDD4L, NEDD9, NEK6, NFAM1, NFE2L2, NFIA, NFKB1, NFKB2, NFKBIA, NFKBID, NFKBIZ, NFX1, NHSL1, NHSL2, NIBAN1, NIBAN2, NIN, NINJ1, NLK, NLN, NLRC4, NLRC5, NLRP1, NLRP12, NOD2, NOP53, NOTCH2, NPAS3, NPC2, NPL, NPM1, NR3C2, NRIP1, NRP1, NRP2, NT5C2, NUBPL, NUCLEOLIN, NUDC, NUP210, NUPR1, NUSAP1, NXN, OAS1, OAS2, OAS3, OAZ1, OGDH, OGFRL1, OLFML3, OLR1, OPHN1, OPRM1, OSBPL3, OSBPL5, OSBPL6, OSBPL8, OSCAR, OST4, OTULINL, P2RX1, P2RX4, P2RY13, P2RY14, P2RY8, P3H2, PADI2, PADI4, PAG1, PAK2, PALD1, PAM, PAPSS2, PAQR8, PARD3, PARK7, PARP14, PARP8, PARP9, PARVB, PARVG, PBX3, PCBP1, PCED1B, PCLO, PCM1, PCMT1, PCNX1, PCNX2, PDCD4, PDE3B, PDE4B, PDE4DIP, PDE7B, PDE8A, PDGFA, PDGFB, PDGFC, PDIA3, PDIA6, PDK4, PDLIM5, PDPN, PEA15, PEAK1, PEBP1, PELI2, PFDN5, PFKFB4, PFKP, PFN1, PGBD5, PGM5, PHACTR2, PHF20, PHF20L1, PHF21A, PHLPP1, PID1, PIGX, PIK3CB, PILRA, PIP4K2A, PIP5K1B, PITPNC1, PKM, PKP4, PLA2G4A, PLA2G7, PLAAT3, PLAC8, PLAT, PLAUR, PLBD1, PLCB1, PLCG2, PLCL2, PLD1, PLD3, PLD4, PLEC, PLEK, PLEKHA1, PLEKHA2, PLEKHG5, PLEKHM1, PLPP1, PLSCR1, PLTP, PLXNB2, PLXNC1, PLXND1, PMEPA1, PMP22, PNRC1, POLA1, POMP, POU2F2, PPARG, PPARGC1B, PPCDC, PPFIBP2, PPIA, PPIB, PPM1F, PPM1H, PPM1L, PPP1R16B, PPP1R21, PPP2R5A, PPT1, PRDM11, PRDX1, PRELID1, PRKACB, PRKCA, PRKCB, PRKCE, PRKCH, PRR5, PRR5L, PSAP, PSD3, PSEN1, PSMA4, PSMA7, PSMB1, PSMB6, PSMB8, PSMB9, PSME1, PSME2, PSTPIP1, PSTPIP2, PTCHD4, PTCRA, PTGDS, PTGIR, PTK2B, PTMA, PTP4A2, PTPN1, PTPN12, PTPN14, PTPN22, PTPN6, PTPRG, PTPRM, PTTG1IP, PXK, PXN, PYCARD, PYGL, QTMAN, RAB11A, RAB11FIP1, RAB20, RAB27A, RAB37, RAB39A, RAB3D, RAB8B, RABAC1, RAC1, RAC2, RACK1, RALGAPA2, RAMP1, RAN, RAP1B, RAP1GAP2, RAP2B, RARA, RASA2, RASAL2, RASGEF1B, RASGEF1C, RASGRP2, RASGRP3, RASSF2, RASSF3, RASSF5, RASSF8, RBFOX2, RBM19, RBM47, RBMS1, RBPJ, RBX1, RCN3, RCOR1, REL, RELB, RELT, RENBP, RESF1, REV3L, RFC3, RFTN1, RFX3, RGCC, RGL1, RGS12, RGS19, RGS2, RHEB, RHOA, RHOBTB1, RHOBTB3, RHOG, RHOQ, RIGI, RILPL2, RIMKLB, RIPOR2, RNASE1, RNASET2, RNF13, RNF135, RNF144B, RNF149, RNF150, RNF19A, RNF220, RNF24, RNH1, RORA, RP2, RPH3AL, RPL10, RPL10A, RPL11, RPL12, RPL13, RPL13A, RPL14, RPL15, RPL18, RPL18A, RPL19, RPL21, RPL22, RPL23, RPL23A, RPL24, RPL26, RPL27, RPL27A, RPL28, RPL29, RPL3, RPL30, RPL31, RPL32, RPL34, RPL35, RPL35A, RPL36, RPL36AL, RPL37, RPL37A, RPL38, RPL4, RPL5, RPL6, RPL7, RPL7A, RPL8, RPL9, RPLP0, RPLP1, RPLP2, RPS11, RPS12, RPS13, RPS14, RPS15, RPS15A, RPS16, RPS18, RPS19, RPS2, RPS20, RPS21, RPS23, RPS24, RPS25, RPS26, RPS27, RPS27A, RPS28, RPS29, RPS3, RPS3A, RPS4X, RPS5, RPS6, RPS6KA2, RPS7, RPS8, RPS9, RPSA, RRAGD, RSAD2, RTN1, RTN3, RTTN, RUBCNL, RUFY3, RUNX2, RXRA, RYBP, RYR1, S100A10, S100A11, S100A4, S100A6, S100A8, S100A9, S100Z, S1PR4, SAMD12, SAMD4A, SAMD9L, SAMHD1, SAP18, SARAF, SASH1, SBNO2, SCAMP2, SCARB1, SCARB2, SCIMP, SCIN, SCLT1, SCN9A, SCO2, SDCBP, SDK1, SEC31B, SEC62, SECTM1, SEL1L3, SELENOP, SELENOW, SELL, SELPLG, SEMA4A, SEMA4B, SEMA4D, SEPTIN11, SEPTIN7, SEPTIN9, SERBP1, SERF2, SERINC5, SERP1, SERPINA1, SERPINB9, SESN1, SESN3, SESTD1, SET, SETBP1, SGK1, SGMS1, SGMS2, SGPP1, SH2D3C, SH3BGRL, SH3BGRL3, SH3BP2, SH3BP5, SH3PXD2A, SH3RF1, SHKBP1, SIDT2, SIGLEC1, SIGLEC9, SIK3, SIPA1L1, SIPA1L2, SIPA1L3, SIRPB1, SIRPB2, SKI, SKIL, SKP1, SKP2, SLC11A1, SLC11A2, SLC12A6, SLC15A2, SLC15A3, SLC16A6, SLC16A7, SLC18B1, SLC20A1, SLC22A15, SLC24A4, SLC25A13, SLC25A25, SLC25A3, SLC25A40, SLC25A6, SLC27A1, SLC2A5, SLC2A6, SLC2A9, SLC31A2, SLC36A1, SLC36A4, SLC37A2, SLC38A6, SLC3A2, SLC40A1, SLC43A2, SLC45A4, SLC46A2, SLC47A1, SLC49A4, SLC4A7, SLC6A6, SLCO3A1, SLFN5, SMAD3, SMARCD3, SMC4, SMCHD1, SMG7, SMS, SMURF1, SNAPC3, SNED1, SNTB1, SNTB2, SNX10, SNX24, SNX30, SNX6, SNX8, SNX9, SOAT1, SOD1, SOD2, SORBS3, SP110, SP140, SPAG9, SPART, SPATA7, SPATS2L, SPCS1, SPECC1, SPG11, SPI1, SPIRE1, SPN, SPNS2, SPOPL, SPP1, SPPL2A, SPTBN1, SQSTM1, SRD5A1, SREBF2, SRGAP1, SRGAP3, SRGN, SRP14, SRPK2, SSBP2, SSBP3, SSH1, SSR4, ST13, ST3GAL1, ST6GALNAC3, ST8SIA4, STAB1, STAMBPL1, STARD13, STARD9, STAT1, STAT2, STAT6, STIM1, STK10, STK17B, STK38, STK39, STK40, STON2, STRBP, STX11, STX12, STX3, STXBP2, SULF2, SULT1A1, SULT1B1, SULT1C2, SUN2, SUSD1, SUSD3, SUSD6, SVIL, SWAP70, SYNDIG1, SYNE1, SYNE3, SYT6, SYTL1, TACC3, TAGLN2, TALDO1, TANC1, TANC2, TANGO2, TANK, TAPBP, TBC1D1, TBC1D10C, TBC1D14, TBC1D2, TBC1D4, TBC1D8, TBL1X, TBL1XR1, TCEAL4, TCF7L2, TCIRG1, TDRD10, TEC, TECPR1, TENM4, TENT5A, TES, TEX2, TFEC, TGFBI, TGFBR1, TGOLN2, THEMIS2, THRB, TIAM1, TICAM1, TIGD4, TIMP1, TIMP2, TJP2, TKT, TLE4, TLE5, TLN1, TLN2, TLR5, TMA7, TMBIM6, TMCC1, TMCC3, TMED9, TMEM117, TMEM119, TMEM131L, TMEM144, TMEM154, TMEM156, TMEM164, TMEM170B, TMEM255A, TMEM51, TMEM71, TMIGD3, TMPO, TMSB10, TMSB4X, TMT1A, TMTC1, TMTC2, TNFAIP2, TNFAIP3, TNFAIP8, TNFRSF11A, TNFRSF14, TNFRSF1B, TNFRSF8, TNFSF10, TNFSF13B, TNPO1, TNS1, TNS3, TOMM20, TOMM7, TOR3A, TPCN1, TPI1, TPM3, TPM4, TPP1, TPR, TPRG1, TPT1, TRAF3, TRAF3IP3, TREM2, TRERF1, TRIM14, TRIM22, TRIM25, TRIM5, TRIO, TRPM7, TRPS1, TSC22D1, TSC22D2, TSC22D3, TSHZ3, TSPAN32, TSPAN4, TSPO, TTC28, TTC3, TTC39C, TTC7A, TTC7B, TTL, TTN, TTYH3, TUBA1A, TUBA1B, TUBB, TUT7, TWSG1, TXNIP, TXNRD1, TYK2, TYMP, TYROBP, UACA, UBA52, UBB, UBC, UBE2D1, UBE2J1, UBE2R2, UBR2, UBXN1, UBXN11, UGCG, UNC13D, UQCR10, UQCRB, USP15, USP18, USP25, USP3, USP32, USP36, USP53, USP6NL, UST, UTRN, VAMP8, VASP, VAV2, VAV3, VCAN, VCL, VDR, VEGFB, VIM, VMP1, VNN2, VOPP1, VPS28, VPS8, VSIG4, VSTM1, WARS1, WDFY4, WDPCP, WDR36, WIPF3, WLS, WWC2, WWP1, XAF1, XPR1, XRCC4, XYLT1, YBX1, YWHAB, YWHAE, YWHAH, YWHAZ, ZBTB16, ZBTB46, ZBTB7A, ZC3H12C, ZC3HAV1, ZCCHC7, ZDHHC20, ZDHHC21, ZDHHC7, ZEB1, ZFAND5, ZFP36, ZFP36L2, ZFYVE16, ZMIZ1, ZNF124, ZNF217, ZNF438, ZNF516, ZNF532, ZNF618, ZNF652, ZNF704, ZNF804A, ZYX
Column: media-3.xlsx-Micro-Unnamed_1
Caption: other studies, thereby uniformly annotating all datasets to the 82 cell types (Figure 1D; **Table S3**)

Paper: PMC10274680 (part 1 of 3)
